Paper: PMC5003814
Gene lists read by software from the paper's tables and supplementary files (Rummagene). Names were converted to human gene symbols, whatever the organism studied; row order is not kept.

Column: mmc5.xlsx-ProteinsThatChange_p_Homologs_t-Unnamed_18
Caption: were found to be significantly altered in abundance across the three time points considered (**Table S4**)  Table S4. Age-Variant Proteins, Related to Figure 2
Genes (286): BICC1, MUC5AC, MEP1B, ECE1, GCAT, COL3A1, DVL2, SDR9C7, SRM, MGAM, PRSS16, KRT10, WIF1, MOGAT2, CYP2C9, TTLL9, FCER2, TIMP2, LTA4H, ZC3H13, CENPE, SATB1, CSTB, CD207, AACS, CHIT1, MSRA, NXN, SMYD3, CKB, GSTP1, SLC5A12, LNPEP, GCH1, TP73, STOML3, DAPL1, CLSTN1, UGT1A1, RMDN2, TSC22D2, NT5C3A, ABCB4, LRRC15, LY75, ABCB1, GPX4, FTH1, ERC1, HPRT1, CDC42BPA, ACSF2, TST, GLRX2, GANAB, CAT, ACOT4, TRPM1, NCEH1, ETNPPL, FKBP9, BORA, FLT4, CLEC10A, SNAPC1, HEXA, CRYAB, GSTO1, FADS3, RAI14, NR5A1, CPNE5, CAV1, APOB, CPA2, UGT1A7, LGMN, COL4A5, ECEL1, HSPA8, CD151, FMO2, ACP3, SERPINA5, CH25H, ALDH9A1, GRAMD1C, CES3, ARG1, TRIM32, MTR, RRM2B, COMTD1, TTBK1, UGT3A2, ATP1A4, PDGFA, CLEC4A, RRBP1, ZMIZ2, RNF14, NEFH, MUC2, SLC25A3, ZEB1, ABCB5, MYH1, LORICRIN, SNAPC3, TMCO4, PAICS, SLC15A1, SPTLC2, PPAT, ADHFE1, H2AZ1, UGT1A10, CDK5RAP1, SRRM2, TTBK2, GPAT3, FUT8, COL6A5, HADH, ABCB9, TMEM98, AURKA, ANPEP, PRCP, COA8, CDC25A, MUC3A, ACOX1, H1-5, TMPRSS15, CEP290, SPTSSA, BDH1, GCSH, RGS3, PLB1, CST5, MPI, MTRR, ACSS2, MEX3A, DDO, SRR, RPL23A, NASP, UGT8, GOLGA6L25, ATP6V0A1, EPHX1, CDT1, STARD10, FABP3, PLD3, ATIC, CES1, LDB3, HSPB1, INCENP, TANGO2, PPP1CB, GPR139, ATP4A, MED15, RO60, GLUL, NFX1, CST7, ORC1, UGT1A4, UGT2B7, SQSTM1, TYR, CEBPB, MOSPD2, PTPRF, COL6A3, BNIP3, MYO7A, SLBP, SLC9B1, RBFOX1, TUBB4B, LGR5, IFI30, XDH, LGALS8, TK1, H3-3B, CLEC7A, RERE, PLSCR4, CD109, PARG, TATDN1, SLC25A4, ACP2, FABP4, CCDC88A, CYP2B6, PTPN7, GART, CEP83, TMEM135, PGC, PTPN9, GALNT11, PLIN4, CTSA, CTSB, TBXAS1, DSPP, ROBO2, SRSF2, CABP4, CENPA, DDC, ELOVL3, TRIM2, DHCR24, HMGA2, WDR87, SEC14L3, RDH16, LRP1B, DHRS4, GNPTAB, ABCD4, KCTD10, ACADSB, CNTN3, EFHD1, CIT, PNN, ENDOU, CSMD2, HPGDS, LGALS9, CLUH, REN, FAXC, ACP4, TNNI2, FAAH, HGF, PXDN, MYH9, FAR1, CPB2, SCD, RPTN, PLA2G6, GPATCH8, UGT2B11, UGT1A6, GCNA, SPARC, RAPH1, CTSD, CHI3L2, FAM184A, UTY, SUN5, VAPA, PDSS1, H1-0, PTCHD1, SLC22A7, KRT1, CTH, NIT1, POFUT1, PRG4, MYH7, ATP2A3, FMO5, SEC14L2, SLC19A2, MEP1A, FOXP4, BCAT1, RBMS1
